Source: Rummagene, which extracts columns of genes from supplementary tables. Genes are given as human symbols even where the study used another organism, and not in the table's order.

Genes (70): AMIGO2 ANKRD50 AP3S1 ARL3 CA12 CD99 CDV3 CELSR2 COPS9 CTSD DCPH1 DHCR7 DYNLT3 EEIG2 ELOVL2 ELOVL6 ELP2 EVL FABP5 GFRA1 GLA GLUL GPER1 GREB1 HSPB8 IFI44 IGF1R IGFBP4 IRS1 ITGB1 ITPK1 KPNA2 ME1 MGP MYB NHERF1 NPY1R NRAS NRIP1 OLFM1 PGP PKIB PRSS23 PRXL2A PTP4A1 RAB31 RAD23B RAP2C RBBP8 RHOBTB3 SEMA3C SGCG SIAH2 SLC39A6 SLC39A8 SLC6A14 SLC7A2 SLC7A5 SOX4 SULF2 SYTL5 TFF1 THBS1 THSD4 TMEM64 TPBG TPD52L1 TSKU TST TUBA1A
Column: pone.0021112.s004.xls-geneList-Symbol
Caption: henceforth gene cluster 5, and this cluster constituted a common fulvestrant-resistant gene expression signature (**Table S2**)  Genes (72) constituting the common fulvestrant-resistant gene expression signature. (XLS)  Click here for additional data file

Paper: PMC3139592
